Paper: PMC9351312
Gene lists read by software from the paper's tables and supplementary files (Rummagene). Names were converted to human gene symbols, whatever the organism studied; row order is not kept.

Column: Table_11.xlsx-SNV-symbol; Table_7.xlsx-A_SNV-symbol
Caption: SNV/CNV/methylation of the RTK/RAS pathway genes and the abundance of 24 immune cells ( **Table S11**)  The association of SNV, CNV, and methylation with immune cell abundance  Click here for additional data file
Genes (36): MET, NTRK1, CBL, SOS1, EGFR, NTRK3, FGFR3, ROS1, NF1, ABL1, RET, RAF1, FLT3, ERRFI1, JAK2, KIT, RASA1, IGF1R, FGFR1, RIT1, ERBB2, BRAF, MAPK1, NRAS, PDGFRA, ERBB4, KRAS, MAP2K1, ERBB3, FGFR4, HRAS, ARAF, ALK, FGFR2, PTPN11, NTRK2

Column: Table_11.xlsx-CNV-symbol; Table_11.xlsx-Methlation-symbol; Table_6.xlsx-SheetName-symbol; Table_1.xlsx-Sheet1-symbol; Table_3.xlsx-CNV_summary-symbol; and 5 more
Genes (38): MET, KIT, RET, RAF1, NRAS, ABL1, ERBB3, ALK, FGFR1, ARAF, FGFR3, NTRK1, FGFR2, MAPK1, HRAS, PTPN11, FLT3, MAP2K1, RASA1, NTRK2, NTRK3, JAK2, PDGFRA, ERBB2, ERBB4, EGFR, ERRFI1, FGFR4, KRAS, MAP2K2, ROS1, CBL, RIT1, IGF1R, RAC1, BRAF, SOS1, NF1

Column: Table_10.docx-0-Symbol
Caption: the RTK/RAS pathway ( Figure S8D ). Among the 22 RTK/RAS downstream genes ( **Table S10**)  22 RTK/RAS downstream genes  Click here for additional data file
Genes (22): PLA2G2D, PLA2G4E, MYC, PLA2G2F, PLA2G4A, PLAAT3, PLA2G4C, ELK1, PLA2G3, PLA2G12B, PLA2G6, JMJD7-PLA2G4B, PLA2G5, PLA2G2A, PLA2G4F, PLA2G1B, PLA2G4D, PLA2G12A, PLA2G2E, PLA1A, PLA2G2C, PLA2G10

Column: Table_4.xlsx-SNV_frequency-symbol; Table_4.xlsx-MAF_infomation-symbol; Table_4.xlsx-MAF_infomation-Gene; Table_4.xlsx-MAF_infomation-SYMBOL; Table_5.xlsx-Sheet1-symbol
Caption: deleterious mutation rates of the RTK/RAS pathway genes ranged from 0% to 29.6% ( **Table S4**)  Summary of the SNV of 38 RTK/RAS pathway genes in LUAD  Click here for additional data file
Genes (37): FGFR4, FGFR2, MAP2K1, RAF1, FLT3, PTPN11, BRAF, NF1, ERRFI1, RASA1, MET, HRAS, NTRK1, NRAS, KIT, ERBB4, RIT1, FGFR1, PDGFRA, MAP2K2, NTRK3, ABL1, NTRK2, ROS1, JAK2, SOS1, MAPK1, ALK, FGFR3, ERBB3, CBL, ERBB2, IGF1R, KRAS, RET, EGFR, ARAF
